Paper: PMC3766266 (part 15 of 105)
Gene lists read by software from the paper's tables and supplementary files (Rummagene). Names were converted to human gene symbols, whatever the organism studied; row order is not kept.

Column: 1476-4598-12-70-S6.xlsx-c2_all_v3_1_symbols_7ARACNE_FAe-PFKP
Genes (2328): AASDHPPT, ABCA12, ABCB1, ABCB7, ABCC3, ABCC4, ABCC8, ABCG1, ABHD3, ABHD4, ABI2, ABL1, ABL2, ABLIM1, ABTB1, ACAA2, ACADL, ACADS, ACER2, ACOT2, ACP1, ACSL3, ACSM3, ACTA1, ACTA2, ACTN4, ACVRL1, ADAM8, ADAMTS13, ADAMTS6, ADARB1, ADCY2, ADCY5, ADCYAP1R1, ADGRG1, ADH1A, ADH6, ADISSP, ADK, ADM, ADRB2, ADRB3, ADSL, ADSS1, ADSS2, AEBP1, AGPAT3, AGR2, AGRN, AHCY, AHCYL2, AHSA1, AHSG, AIMP1, AIMP2, AJUBA, AKAP9, AKR1C3, AKR1C4, AKR7A3, AKT1, AKT1S1, AKT2, AKT3, ALAS1, ALDH1A1, ALDH1A3, ALDH2, ALDH3B2, ALDH5A1, ALDH7A1, ALDOA, AMD1, AMOT, AMPD2, AMPD3, ANGPTL2, ANGPTL4, ANK1, ANKRA2, ANKRD11, ANKRD33B, ANKRD6, ANKRD9, ANLN, ANP32A, ANPEP, ANXA1, ANXA11, ANXA3, ANXA8L1, AP1G1, AP1S2, AP2A2, AP2B1, AP2M1, AP2S1, AP3S1, AP5Z1, APBA3, APBB2, APCS, APEX1, APOA4, APOBEC1, APOBEC3A, APOBEC3G, APOE, APP, APPBP2, AQP3, AQP4, AQP5, AQP9, AR, ARHGAP11A, ARHGAP15, ARHGAP21, ARHGAP28, ARHGAP33, ARHGAP5, ARHGDIB, ARHGEF1, ARHGEF2, ARHGEF7, ARID3A, ARID5B, ARL15, ARNT2, ARPC3, ARPP21, ARRB1, ARRB2, ARVCF, ASAH2, ASB12, ASB9, ASGR1, ASNS, ASPHD2, ASS1, ATF1, ATF4, ATF5, ATG12, ATG5, ATM, ATN1, ATOSA, ATP13A5, ATP1A1, ATP1A2, ATP2A1, ATP2A3, ATP2B4, ATP5MC3, ATP6V0D1, ATP6V0E1, ATP6V0E2, ATP6V1C2, ATP7B, ATR, ATXN2L, AURKA, AVPI1, AXIN1, AXL, AZGP1, AZI2, AZIN1, B2M, B4GALT1, B4GALT2, B4GALT4, B4GALT5, BAG3, BAG6, BAHCC1, BAMBI, BARD1, BATF3, BAZ1A, BBC3, BBIP1, BBS10, BCAP29, BCAR1, BCAR3, BCAT1, BCHE, BCL10, BCL2, BCL2A1, BCL2L11, BCL3, BCL7C, BDH1, BDNF, BEND6, BEX3, BFSP1, BHLHE40, BIK, BIRC3, BIRC5, BLOC1S3, BMAL2, BMP2, BMP2K, BMPR2, BMX, BNIP3, BNIP3L, BOLA2, BOLL, BOP1, BRCA1, BRINP3, BRSK2, BST2, BTBD1, BTG2, BTK, BTN2A1, BTNL8, BTRC, BUB1B, C11orf68, C1QBP, C1S, C3orf52, C5AR1, C6orf62, C7orf25, C8A, C9orf72, CA2, CA3, CA4, CAB39L, CABIN1, CABLES1, CABP7, CACNA1D, CACNA1I, CACNA1S, CACNA2D3, CALD1, CALM1, CALM3, CALML5, CALR, CAMK1, CAMK2A, CAMK2G, CAMP, CANX, CAP1, CAP2, CAPG, CAPN1, CAPN6, CARD11, CARS1, CASP1, CASP4, CAST, CAVIN2, CBFA2T3, CBL, CBLN3, CBR3, CBS, CBX6, CBX7, CCDC171, CCDC28B, CCDC32, CCK, CCL4, CCL5, CCN1, CCN2, CCN5, CCNA2, CCNB1, CCND1, CCND2, CCNE1, CCNE2, CCNG1, CCNG2, CCP110, CCR1, CCR2, CCR7, CCR9, CCRL2, CCS, CCT2, CCT3, CD14, CD163, CD24, CD36, CD4, CD40, CD40LG, CD58, CD79B, CD80, CD9, CD99, CDA, CDC123, CDC25A, CDC40, CDC42, CDC42EP3, CDC42SE2, CDC45, CDC50B, CDC5L, CDCA5, CDCA7, CDCA7L, CDH13, CDH18, CDH2, CDH3, CDH6, CDK1, CDK19, CDK2AP1, CDK2AP2, CDK5R1, CDK6, CDK7, CDKN1A, CDKN1B, CDKN2A, CDKN2B, CDKN3, CDS1, CDS2, CDV3, CDX1, CEBPA, CEBPD, CENPA, CENPF, CENPH, CENPI, CENPK, CENPL, CENPN, CENPW, CEP55, CERCAM, CERS2, CES1, CETN2, CFAP44, CFD, CFI, CFL2, CGA, CGAS, CGNL1, CHD4, CHI3L1, CHORDC1, CHPT1, CHRNA3, CHRNB4, CHST10, CHST5, CHSY1, CHTOP, CHUK, CINP, CKAP5, CLASP1, CLCN7, CLDN1, CLDN15, CLDN17, CLEC11A, CLEC18B, CLEC5A, CLIC2, CLIP4, CLK1, CLVS1, CMTR1, CNN1, CNN3, CNOT6L, CNOT7, CNP, CNTN4, CNTNAP1, CNTNAP2, COG3, COG5, COL12A1, COL14A1, COL15A1, COL16A1, COL1A1, COL1A2, COL3A1, COL4A1, COL4A4, COL4A6, COL5A2, COL6A1, COL6A2, COL6A3, COL9A2, COL9A3, COMP, COMT, COMTD1, COPA, COPS6, CORO1A, COX17, COX4I1, COX6A2, COX8A, COX8C, CP, CPEB1, CPEB2, CPEB4, CPM, CPQ, CPT2, CRB3, CREB1, CREB3L2, CRELD2, CRK, CRKL, CRMP1, CRYAA, CRYBA4, CSF1, CSF2, CSNK2A1, CSRP1, CSRP2, CST3, CST6, CST7, CSTF2, CTDSP2, CTH, CTNNAL1, CTNNB1, CTNND1, CTNND2, CTRB1, CTSB, CTSK, CTSL, CTSS, CTTN, CUL7, CUX1, CXCL1, CXCL10, CXCL11, CXCL12, CXCL2, CXCL3, CXCL8, CXCL9, CXCR6, CYB5A, CYB5D2, CYB5R1, CYBRD1, CYCS, CYLD, CYP17A1, CYP27A1, CYP2C18, CYP2C9, CYP2E1, CYP2F1, CYP3A4, CYP3A7, CYP4B1, CYP4F22, CZIB, DAB2, DAP3, DAPK1, DAPL1, DAXX, DBF4, DBN1, DBP, DCAF10, DCC, DCLK1, DCLRE1A, DCN, DCT, DCTN1, DCTN6, DCTPP1, DCUN1D4, DDB2, DDIT4, DDR1, DDT, DDX17, DDX18, DDX21, DDX25, DDX3X, DDX4, DDX46, DDX51, DDX52, DEFB104B, DEFB128, DERA, DERL1, DERL2, DGKA, DGKB, DGKH, DGKQ, DHX16, DHX30, DHX58, DHX9, DICER1, DIO1, DIO3, DIP2A, DKC1, DKK1, DKK3, DLD, DLG3, DLGAP1, DLGAP5, DMC1, DMD, DMPK, DMTF1, DMTN, DNAI1, DNAJA1, DNAJA3, DNAJB1, DNAJB12, DNAJC1, DNAJC12, DNAJC5, DNAJC9, DNASE1L1, DNM2, DNM3, DNMT1, DNPH1, DNTT, DOK7, DPAGT1, DPF1, DPYD, DPYSL2, DSC3, DSCC1, DSP, DST, DTL, DTNA, DTX1, DUS3L, DUSP10, DUSP22, DUSP5, DUSP6, DUSP7, DUT, DVL2, DVL3, DYNC1LI2, DYNLL1, DYNLT3, DYRK2, E2F3, E2F5, E2F8, EBF3, EBP, ECI2, ECM2, ECPAS, ECRG4, ECSIT, ECT2, EDEM1, EDIL3, EDN1, EED, EEF1E1, EEF2, EEF2K, EFNA1, EFNA2, EFNB2, EFNB3, EFS, EGF, EGFR, EGLN3, EGR1, EGR3, EHHADH, EI24, EID1, EIF1, EIF1AX, EIF2B5, EIF2S1, EIF3A, EIF3B, EIF4A2, EIF4G1, EIF5B, ELAVL4, ELF1, ELF5, ELK3, ELL, ELL2, ELMO1, ELOVL2, ELOVL4, EMC3, EMILIN1, EMP1, ENC1, ENO1, ENO2, EP300, EPAS1, EPB41L1, EPB41L3, EPHA6, EPHB2, EPHB3, EPS15, EPS8, ERBB2, ERBB3, ERBB4, ERC1, ERCC2, ERCC3, ERCC5, ERCC6L, ERCC8, ERGIC1, ERGIC3, ERICH3, ERVW-1, ESM1, ESPL1, ESR1, ESR2, ETF1, ETS1, EXOC6B, EXOSC2, EXOSC4, EXOSC8, EXTL1, EXTL3, EYA2, EZH2, EZR, F11R, F12, F13B, F2, F2RL1, F3, F9, FAM168B, FAM234A, FAM3A, FAM76B, FANCM, FAP, FAS, FASLG, FAT1, FAT2, FBL, FBN1, FBN2, FBP2, FBXL7, FBXO2, FBXO5, FBXW5, FCGR2B, FCGR2C, FCN2, FDX1, FEM1B, FGA, FGF1, FGF16, FGF17, FGF2, FGF22, FGF3, FGF4, FGF7, FGF8, FGF9, FGFR1, FGFR4, FGL2, FHIT, FHL1, FIBIN, FIGLA, FIS1, FJX1, FKBP10, FLNA, FLNB, FLT1, FLT3LG, FLT4, FMN2, FMO5, FMOD, FN1, FNBP1, FNBP4, FNTA, FOS, FOSL2, FOXA1, FOXC2, FOXJ2, FOXN1, FOXP3, FRS2, FSCN1, FSCN2, FSD1L, FSTL3, FTH1, FUS, FXYD2, FYN, FZD10, FZD6, GAB1, GABPA, GABRB3, GAD1, GADD45B, GALNT12, GALNT3, GALNT4, GAP43, GAS1, GATA3, GATD3, GATM, GBA3, GBP1, GBP7, GCGR, GCH1, GCLM, GDF15, GDF3, GDNF, GEMIN2, GEMIN4, GFAP, GFPT2, GFUS, GHITM, GIMAP5, GJA1, GJA5, GJB3, GLCE, GLIPR1, GLO1, GLT8D2, GLUL, GLYAT, GLYR1, GMFB, GMPR, GMPS, GNA11, GNA12, GNA13, GNAI1, GNB1, GNB1L, GNB3, GNG10, GNG11, GNG13, GNG3, GNG5, GNG7, GNGT1, GNMT, GNPNAT1, GOLPH3, GOLPH3L, GOSR1, GOT2, GPAT2, GPCPD1, GPD1L, GPM6B, GPR137B, GPR161, GPR39, GPR82, GPSM1, GPX1, GPX4, GRAMD1B, GRAP2, GRB10, GRB2, GREM1, GRID1, GRIN2A, GRM5, GRPEL2, GSDMB, GSDMD, GSK3A, GSN, GSPT1, GSS, GSTA4, GSTK1, GSTM4, GSTP1, GTF2B, GTF2E2, GTF2F1, GTF2H1, GTF2H3, GTF2IRD1, GTPBP4, GTSE1, GUCD1, GUCY1B1, GZMA, GZMB, H2AC17, H2AC18, H2BC12, H2BC13, H2BC5, H3-3B, H4C1, H4C15, H4C3, H4C8, H6PD, HACL1, HADH, HAP1, HBEGF, HBP1, HCAR1, HDAC1, HDAC5, HDC, HDGF, HDHD5, HELLS, HERPUD1, HEY1, HILPDA, HK1, HLA-C, HLA-DMA, HLA-DQA1, HLA-DQB1, HLA-DRA, HLA-DRB1, HLA-DRB4, HLA-DRB5, HLA-F, HLA-G, HMGA1, HMGB1, HMGB2, HMGCS2, HMGN3, HMMR, HMOX1, HMOX2, HNF1A, HNF4A, HNRNPA3, HNRNPAB, HNRNPD, HNRNPDL, HNRNPH2, HORMAD1, HOXA7, HOXA9, HOXB13, HOXB7, HOXC6, HPCA, HPDL, HPRT1, HPSE2, HS1BP3, HS3ST3A1, HS3ST3B1, HSD11B1, HSD17B10, HSD17B3, HSDL2, HSP90AA1, HSP90B1, HSPA13, HSPA1B, HSPA5, HSPA6, HSPB3, HSPBP1, HSPD1, HSPG2, HTR2C, HTRA1, HUNK, IARS1, ICAM1, ICAM3, ID1, ID3, IDH1, IDH2, IDH3A, IDO1, IDO2, IER2, IER3, IFI27, IFI30, IFI44, IFIT1, IFIT5, IFNA14, IFNA21, IFT22, IGDCC3, IGF1R, IGF2, IGFBP2, IGFBP5, IKBKB, IKBKG, IL10RA, IL11RA, IL12B, IL18R1, IL18RAP, IL1B, IL1R1, IL1RN, IL2, IL2RA, IL32, IL36G, IL36R, IL6, IL6ST, IL7, ILDR1, ILK, ILRUN, IMPG1, INHBB, INPP5A, INSIG1, INSIG2, INTS6, IQGAP2, IQGAP3, IQSEC1, IRAK2, IRF2BP2, IRF3, IRF4, IRF9, IRS1, IRS2, IRX2, IRX5, ISG15, ISL1, ISY1, ITCH, ITGA2B, ITGA4, ITGA5, ITGA9, ITGAL, ITGAM, ITGAV, ITGAX, ITGB1, ITGB2, ITGB3, ITGB6, ITGB7, ITGB8, ITIH5, ITK, ITPK1, ITPR2, ITSN1, JAG1, JAK2, JAK3, JAKMIP2, JAM2, JAML, JMJD1C, JUN, JUNB, JUND, KAT2A, KAT2B, KCNA2, KCNF1, KCNIP2, KCNJ6, KCNK5, KCNK6, KCNN3, KCNQ1, KCNQ4, KDM2B, KDM7A, KIAA0930, KIAA2013, KIF16B, KIF1C, KIF20A, KIF22, KIF5B, KIFAP3, KIRREL3, KIT, KL, KLF2, KLF4, KLF6, KLF9, KLHDC3, KLHL21, KLHL24, KLHL9, KLK13, KLK7, KLRK1, KNOP1, KNSTRN, KPNA3, KRAS, KRIT1, KRR1, KRT15, KRT18, KRT33A, KRT34, KRT8, KRTAP13-1, KRTDAP, LAGE3, LALBA, LAMB1, LAMB3, LAMP1, LAPTM5, LATS1, LBH, LBR, LCN2, LDHB, LEP, LEPR, LEPROT, LGALS1, LGALS14, LGALS2, LGALS3BP, LGALS8, LGMN, LGR4, LGR5, LHB, LHFPL2, LIF, LIFR, LIMK2, LIMS2, LIX1L, LMCD1, LMNB1, LMO7, LOX, LPAR6, LPCAT2, LPGAT1, LPIN1, LPL, LRCH1, LRFN5, LRP12, LRP5, LRP8, LRRC15, LRRC47, LRRFIP1, LRRFIP2, LRRN1, LSM4, LSM7, LSR, LST1, LTB, LTBP4, LTBR, LUM, LY6D, LY96, LYZ, LZTS1, M6PR, MAD2L1, MADD, MAF, MAG, MAGEA6, MAGED2, MAK16, MALL, MAML1, MAN1A1, MAN1A2, MANEAL, MANF, MAP1B, MAP2, MAP2K1, MAP2K3, MAP2K5, MAP2K6, MAP2K7, MAP3K1, MAP3K11, MAP3K14, MAP3K4, MAP3K5, MAP3K7, MAP3K8, MAP7D2, MAPK1, MAPK10, MAPK11, MAPK12, MAPK13, MAPK14, MAPK3, MAPK6, MAPK7, MAPK8, MAPKAPK3, MAST4, MATK, MATN3, MAVS, MBD3, MBOAT1, MBOAT7, MCAM, MCFD2, MCL1, MCM10, MCM2, MCM3, MCM4, MCM5, MCM8, MCTP1, MEAF6, MED13L, MED7, MEF2C, MEFV, MEIS1, MEIS2, MEN1, MEST, MET, METTL26, METTL3, MFAP2, MFGE8, MFN1, MFSD2A, MGP, MGST2, MGST3, MICB, MID1IP1, MIOX, MITF, MIX23, MKI67, MKNK2, MMD, MMP1, MMP15, MMP16, MMP19, MMP2, MMP3, MMP7, MMP9, MMUT, MN1, MNDA, MOCS2, MON1A, MPHOSPH8, MPP3, MRGPRG, MRPL11, MRPL15, MRPL3, MRPL36, MRPL37, MRPL38, MRPS18B, MRPS21, MRPS33, MRPS7, MS4A1, MSH2, MSI2, MSMO1, MSN, MST1, MST1R, MSX2, MT-CO3, MT-ND4, MT1HL1, MT1X, MT2A, MT3, MTCH1, MTERF2, MTF2, MTHFD2, MTIF2, MTNR1A, MTO1, MTPN, MUC5AC, MUSK, MVB12A, MVK, MVP, MX2, MXI1, MXRA5, MYB, MYBL1, MYBL2, MYBPC1, MYC, MYDGF, MYEF2, MYH10, MYH3, MYLK2, MYO18B, MYO1F, MYO5C, MYRF, MZF1, N4BP2L1, NAB1, NAGK, NAGS, NAPEPLD, NARF, NARS1, NBEAL2, NCAM1, NCAM2, NCAPD3, NCAPG, NCAPH, NCBP2, NCF2, NCOA3, NCOA4, NCOA6, NCOR1, NDFIP1, NDN, NDNF, NDRG1, NDRG3, NDUFA1, NDUFA3, NDUFC1, NDUFS1, NECTIN3, NEDD1, NEDD9, NEFL, NEK1, NEK2, NELL2, NEO1, NES, NFATC3, NFATC4, NFE2L1, NFIA, NFKB1, NFKB2, NFKBIA, NFKBIB, NFKBIL1, NFKBIZ, NFU1, NFX1, NFYC, NGEF, NHLH1, NHS, NID1, NID2, NINL, NIT2, NKX2-1, NKX6-1, NLN, NLRC5, NLRP2, NMB, NME1, NMRK1, NMT1, NMT2, NOP2, NOS2, NPAT, NPFFR2, NPM1, NPM3, NPR3, NPTX2, NPY2R, NR2F1, NR3C2, NR4A2, NRAS, NRBP2, NRDC, NRG1, NSA2, NSG1, NSMAF, NT5C1A, NUDT1, NUDT13, NUDT19, NUDT2, NUFIP2, NUMA1, NUMB, NUP155, NUP210, NUP214, NUP43, NUP50, NUP58, NUSAP1, NXF1, NXN, NXNL1, NXT2, OAS2, OASL, OAT, OBSCN, OCLN, ODC1, ODF2L, OGG1, OLA1, OLFM1, OLR1, OR13A1, OR1M1, OR5P2, OR7A5, ORC1, ORC4, ORC5, OSBPL1A, OSBPL3, OSR2, OXGR1, OXNAD1, P2RX4, P2RY2, P4HA1, PAEP, PAK1, PAK2, PALM, PALM2AKAP2, PANX2, PAPSS2, PARN, PARP1, PARP3, PATJ, PAWR, PAX3, PBK, PBX3, PCDHB16, PCDHGC3, PCK2, PCLAF, PCM1, PCNA, PCOLCE2, PDAP1, PDE3B, PDE4B, PDE8B, PDGFRB, PDK1, PDK4, PDLIM1, PDLIM4, PDLIM5, PDP1, PDPK1, PDZD8, PECAM1, PEG3, PEMT, PENK, PEPD, PEX14, PEX5, PF4, PFAS, PFKL, PFN2, PGK1, PGRMC2, PHACTR2, PHB1, PHF11, PHGDH, PHLDA2, PHLDA3, PI4K2A, PIAS2, PIGR, PIGS, PIK3AP1, PIK3C2B, PIK3CA, PIK3R1, PIK3R2, PIK3R5, PIM1, PIMREG, PIP4P1, PIP5K1A, PIP5K1B, PIP5K1C, PKP1, PLA2G12B, PLA2G1B, PLA2G4A, PLA2G4F, PLAC8, PLAT, PLAUR, PLB1, PLCB1, PLCB2, PLCB3, PLCB4, PLCG1, PLCG2, PLD3, PLEC, PLEKHA6, PLEKHG4, PLEKHG5, PLEKHO1, PLIN2, PLK1, PLK2, PLK4, PLOD2, PLOD3, PLP1, PLP2, PLPP1, PLS1, PLSCR1, PMAIP1, PMF1, PMP22, PMS2, PNLIP, PNP, PNRC1, POLD1, POLD2, POLE, POLE2, POLE3, POLQ, POLR1H, POLR2C, POLR2G, POLR2H, POLR2I, POLR3F, POLR3GL, POM121, POPDC3, POU2F1, PPARA, PPARG, PPBP, PPIA, PPID, PPIL6, PPL, PPM1A, PPM1B, PPM1L, PPP1R12C, PPP1R16B, PPP1R18, PPP1R2, PPP1R3C, PPP1R3E, PPP2R2B, PPP2R5C, PPP2R5E, PPP3CA, PPP3CB, PPP5C, PRAF2, PRC1, PRDM9, PRELID2, PRELP, PRG2, PRIM2, PRKACA, PRKACB, PRKACG, PRKAR1A, PRKAR2A, PRKCA, PRKCB, PRKCD, PRKCE, PRKCG, PRKCSH, PRKCZ, PRKD3, PRKDC, PRKG1, PRMT1, PRMT2IP, PRMT8, PRODH, PROKR1, PROM1, PROSER3, PRPF31, PRPS1, PRRT2, PRSS23, PSD3, PSEN2, PSIP1, PSMA3, PSMA6, PSMB10, PSMB3, PSMB4, PSMB6, PSMB7, PSMB8, PSMB9, PSMC1, PSMC2, PSMC3, PSMC3IP, PSMC4, PSMC5, PSMC6, PSMD1, PSMD2, PSMD3, PSMD4, PSMD9, PSME4, PTGER4, PTGS2, PTK2, PTK2B, PTMA, PTP4A1, PTP4A2, PTP4A3, PTPN11, PTPN12, PTPN22, PTPN6, PTPRC, PTPRF, PTPRN2, PTPRO, PTPRU, PTTG2, PWP1, PWP2, PXDN, PXN, PYGB, QPCT, QSOX1, QTRT2, RAB10, RAB20, RAB28, RAB3D, RAB5A, RAB6B, RABGAP1, RAC1, RAC2, RACGAP1, RAD18, RAD21, RAD51, RAD9A, RAF1, RAI1, RAMP1, RANBP1, RAP1A, RAPGEF2, RARA, RARG, RARRES1, RARRES2, RARS1, RASGRP1, RASL11A, RASSF1, RASSF4, RASSF6, RB1, RBBP9, RBM3, RBM6, RBMS3, RBMX, RBP1, RBP4, RCAN2, RCBTB2, RCN1, RDH5, REEP5, REG1A, RELA, REM1, RENBP, RERE, RET, RETREG1, RETREG2, RFC3, RFC4, RFXANK, RGCC, RGL1, RGP1, RGS1, RGS14, RGS18, RGS19, RGS9, RHD, RHOA, RHOB, RICTOR, RIF1, RIN2, RIOK3, RNASE9, RNASET2, RND1, RNF115, RNF13, RNF135, RNF141, RNF144B, RNF169, RNF19A, RNF24, RNF25, RNGTT, RNH1, RNPEPL1, ROCK1, ROCK2, ROGDI, ROR1, RPA2, RPA3, RPL26, RPL29, RPL3, RPL35, RPL35A, RPL36, RPL39, RPL7, RPLP0, RPS14, RPS16, RPS19, RPS2, RPS24, RPS6KA1, RPS6KA2, RPS6KA3, RPS6KA5, RPS6KB1, RPS6KB2, RPS7, RPS8, RRAGA, RRAS, RRM1, RRM2, RRM2B, RRS1, RSAD2, RSF1, RSPH6A, RSPO2, RSRP1, RTF2, RTL8C, RTP4, RUBCNL, RUNX3, RUVBL1, RUVBL2, RXRA, RYBP, S100A13, S100A2, S100A4, S100A6, S100A8, S100P, S100Z, SAC3D1, SACK1B, SACS, SAFB, SAMD9, SAMSN1, SART3, SASS6, SATB1, SBF1, SC5D, SCAMP3, SCAMP5, SCARB2, SCD, SCG2, SCG5, SCN4A, SCN8A, SCNN1B, SCUBE2, SCX, SCYL3, SDC2, SDC4, SDCCAG8, SDHA, SDHC, SDHD, SEC14L2, SEC61A2, SEC61G, SECTM1, SEL1L, SEL1L3, SELENOP, SELL, SEMA3B, SEMA6D, SENP2, SEPTIN7, SERBP1, SERPINE1, SERPINI1, SESN1, SESN2, SF1, SF3B1, SF3B5, SFN, SFPQ, SFRP1, SFRP4, SFT2D3, SFTPA2, SFTPB, SFTPC, SGCG, SGK1, SGPL1, SGTA, SH2B2, SH2D1A, SH3BGRL, SH3GLB1, SHC1, SHISA2, SHISA7, SIAH1, SIAH2, SIK2, SIM2, SIN3A, SIN3B, SIPA1L2, SIRPA, SIVA1, SIX1, SKP1, SLA2, SLC11A2, SLC13A2, SLC15A2, SLC16A1, SLC16A4, SLC16A5, SLC16A9, SLC17A1, SLC1A4, SLC20A1, SLC20A2, SLC22A5, SLC23A2, SLC25A10, SLC25A13, SLC25A3, SLC25A6, SLC26A11, SLC28A2, SLC29A1, SLC2A3, SLC30A1, SLC35F5, SLC35F6, SLC37A1, SLC38A4, SLC39A4, SLC39A8, SLC3A2, SLC40A1, SLC46A3, SLC4A7, SLC4A8, SLC5A5, SLC6A15, SLC6A18, SLC6A3, SLC6A6, SLC7A1, SLC7A2, SLC7A6, SLC7A7, SLC8A1, SLC9A9, SLCO1A2, SLCO4A1, SLITRK5, SLK, SLMAP, SMAD3, SMAD4, SMAD5, SMAD6, SMC1A, SMC3, SMC4, SMC6, SMG7, SMIM14, SMNDC1, SMTN, SMURF2, SNAI1, SNAI2, SNCB, SNN, SNRPD1, SNRPD3, SNRPG, SNTB1, SNW1, SNX1, SNX5, SNX9, SOBP, SOCS2, SOD1, SOD2, SORBS1, SORCS2, SORL1, SOS1, SOWAHC, SOX10, SOX2, SOX3, SOX4, SOX9, SP1, SPA17, SPAG5, SPAG9, SPARC, SPATA13, SPIC, SPIN4, SPINK9, SPINT2, SPP1, SPPL2B, SPRY2, SPRYD7, SPTAN1, SPTBN4, SQLE, SRC, SRD5A1, SRGAP2, SRGAP3, SRP72, SRP9, SRPX2, SRSF1, SRSF11, SRSF2, SRSF3, SRSF6, SSRP1, SSX3, ST13, ST3GAL2, ST3GAL6, ST6GALNAC2, ST6GALNAC4, STAB1, STAG3, STAMBP, STARD5, STAT1, STAT5A, STAT5B, STAT6, STBD1, STC2, STK26, STK3, STK40, STMN1, STOML1, STRADA, STRAP, STX11, STX5, STYX, SUCLA2, SUMO2, SUPT16H, SUPT4H1, SV2C, SVIP, SYN1, SYNJ2, SYNPO2, SYPL2, SYTL2, TAB2, TAB3, TACC1, TACR2, TAF4B, TAF6, TAGLN, TANGO2, TAPBPL, TARP, TBCE, TBX5, TBXA2R, TCEA1, TCEA3, TCEAL2, TCF3, TCF4, TCF7L2, TDG, TEAD4, TECTB, TENT4A, TENT5C, TEX13B, TFAM, TFAP4, TFDP1, TFDP2, TFPI, TFPI2, TGFA, TGFB1, TGFB1I1, TGIF1, TH, THBD, THBS1, THBS2, THBS3, THEMIS2, THUMPD1, THY1, TIAM1, TIE1, TIGAR, TIMELESS, TIMM22, TIMM8B, TIMP3, TIMP4, TIRAP, TJP1, TJP2, TK1, TLCD4, TLE1, TLE3, TLE4, TLE5, TLN1, TLX2, TM6SF1, TM9SF3, TMA16, TMBIM6, TMCC1, TMEM128, TMEM131L, TMEM187, TMEM192, TMEM243, TMEM59L, TMLHE, TMPO, TMPRSS15, TMPRSS2, TMPRSS3, TMSB15B, TMSB4X, TMTC3, TMX4, TNC, TNF, TNFAIP2, TNFAIP3, TNFRSF10B, TNFRSF12A, TNFRSF13B, TNFRSF1A, TNFRSF21, TNFRSF9, TNFSF10, TNK2, TNNC2, TNNT1, TNNT2, TNNT3, TNPO1, TNPO2, TNS1, TNS4, TOB1, TOGARAM1, TOP1, TOP2A, TOP3A, TOPBP1, TOX3, TP53, TP53INP1, TPBG, TPGS2, TPI1, TPP1, TPRG1L, TPSAB1, TPSB2, TRAF3, TRAF3IP3, TRAT1, TREM2, TRIB1, TRIB3, TRIM34, TRIM37, TRIM67, TRMT61B, TRNT1, TRO, TRPC4, TRPC4AP, TRPM3, TRPS1, TRPV6, TSC22D1, TSC22D2, TSC22D3, TSG101, TSHZ2, TSPAN2, TSPAN33, TSPAN4, TSPAN5, TST, TTK, TTLL4, TUBA1A, TUBA3D, TUBA4A, TUBB, TUBB2A, TUBB4B, TUBG1, TUBG2, TUG1, TVP23B, TWIST1, TXN, TXNIP, TXNRD1, TYMS, U2AF1, UBB, UBE2E3, UBE2R2, UBE2T, UBE2V2, UBE4B, UBL7, UBR5, UBTF, UBXN1, UBXN4, UCHL1, UGCG, UGDH, UGT1A1, UGT1A3, UGT1A6, ULBP2, ULK2, UPF3B, UPK2, UPP1, UQCC5, UQCRFS1, UQCRQ, UROD, USP12, USP13, USP18, USP28, USP46, USP6, USP7, USP9X, UTP4, UVRAG, VAMP5, VAPB, VAT1, VAV1, VAV2, VBP1, VDAC1, VEGFC, VIP, VIPR2, VNN2, VPS13B, VPS37A, VPS37C, VPS4B, VRK2, VSIG10L, WDR1, WDR45, WDR77, WIPI1, WNT1, WNT9A, WWC2, WWP2, XDH, XPA, XPC, XRCC2, YAP1, YEATS2, YJU2, YKT6, YTHDC2, YTHDF1, YWHAH, YWHAQ, YWHAZ, ZAN, ZBTB16, ZBTB21, ZBTB39, ZBTB7B, ZC2HC1C, ZCCHC10, ZFP1, ZFP30, ZFP36, ZFP36L1, ZFR, ZHX2, ZIC3, ZIK1, ZMAT3, ZMYM2, ZMYND8, ZNF202, ZNF217, ZNF268, ZNF281, ZNF335, ZNF367, ZNF37A, ZNF395, ZNF423, ZNF436, ZNF440, ZNF544, ZNF572, ZNF710, ZNF785, ZNF804A, ZNF852, ZNF91, ZNRD2, ZSCAN26, ZYG11B
